Paper: PMC8530897
Gene lists read by software from the paper's tables and supplementary files (Rummagene). Names were converted to human gene symbols, whatever the organism studied; row order is not kept.

Column: MNFR-65-0-s005.xlsx-A-Unnamed_1; MNFR-65-0-s004.xlsx-A-Unnamed_1
Caption: using the NCBI portal (https://www.ncbi.nlm.nih.gov/gene) and a literature review, respectively (overview provided in Table **S3A,B**)  Supporting Information  Click here for additional data file
Genes (11): AKR1B10, AKR1B15, ARPC4-TTLL3, CA7, GREM2, MSMO1, PPCS, RASAL1, SHC2, TRMT2B, TTC21A

Column: MNFR-65-0-s005.xlsx-D-Unnamed_1
Caption: using the NCBI portal (https://www.ncbi.nlm.nih.gov/gene) and a literature review, respectively (overview provided in Table **S3A,B**)  Supporting Information  Click here for additional data file
Genes (13): CDK1, CDKN2C, CEP128, KIT, MAD2L1, PBK, POU5F1, PRDX3, SETD7, SH2B3, SPC25, TPX2, TTK

Column: MNFR-65-0-s005.xlsx-D-Unnamed_6
Caption: using the NCBI portal (https://www.ncbi.nlm.nih.gov/gene) and a literature review, respectively (overview provided in Table **S3A,B**)  Supporting Information  Click here for additional data file
Genes (15): CCNB1, CDK1, CDKN3, CEP128, CNOT12, EPHA4, KIF4A, KIT, PBK, PRDX3, SHC2, SPC25, TOP2A, TPX2, TTK

Column: MNFR-65-0-s005.xlsx-E-Unnamed_1
Caption: using the NCBI portal (https://www.ncbi.nlm.nih.gov/gene) and a literature review, respectively (overview provided in Table **S3A,B**)  Supporting Information  Click here for additional data file
Genes (20): CCNB1, CDK1, CDKN2C, CDKN3, CEP128, CNOT12, EPHA4, KIF4A, KIT, MAD2L1, PBK, POU5F1, PRDX3, SETD7, SH2B3, SHC2, SPC25, TOP2A, TPX2, TTK

Column: MNFR-65-0-s005.xlsx-H-Unnamed_1
Caption: using the NCBI portal (https://www.ncbi.nlm.nih.gov/gene) and a literature review, respectively (overview provided in Table **S3A,B**)  Supporting Information  Click here for additional data file
Genes (68): AP1B1, ATP5F1A, ATP5F1C, BCLAF1, BCR, BRD3, CANX, CDK1, CDK2, CDKN3, CRACR2A, DCTN3, DRG1, DUSP18, ENOPH1, ENTREP3, ERN2, FHL2, GAPDH, GCC2, GOLGA6L9, GRB10, GSN, GTF2IRD2B, H2AZ1, H3-3A, HERC2, HOXB5, HP1BP3, ING5, LDHB, LUC7L, MCF2L, METAP2, MRPL39, MRPS23, NIF3L1, NUDT21, PARD3, PAXBP1, PCNA, POGZ, PPA1, PPIB, PPP1CC, PRDX3, PRKAG2, PSMC6, PSMD14, PSMD6, PSME1, RB1, RC3H1, RFC3, RPA1, SAMHD1, SCRIB, SETD7, SLBP, SMG1, SPINK2, TOMM40, TOP2A, TSC2, YBX3, ZBTB5, ZFR, ZNF587

Column: MNFR-65-0-s005.xlsx-H-Unnamed_6
Caption: using the NCBI portal (https://www.ncbi.nlm.nih.gov/gene) and a literature review, respectively (overview provided in Table **S3A,B**)  Supporting Information  Click here for additional data file
Genes (74): AKAP1, ANP32E, ARFGAP1, ARMC8, ATP5F1A, ATP5F1C, BARD1, BCLAF1, BCR, BRF1, BUB3, CANX, CCDC102B, CCDC125, CDK1, CDK2, CDKN2C, CDKN3, CLP1, DUSP18, DVL2, EIF3F, ENTREP3, EPC1, ERN2, FHL2, GAPDH, GCC2, GEMIN6, GOLGA6L9, GRB10, GTF2IRD2, H2AZ1, H3-3A, HERC2, ICA1, IL4R, ING5, LUC7L, METAP2, MRPL10, MRPL37, MRPS23, NIF3L1, PCNA, POGZ, PPIB, PPP1CC, PRDX3, PSMA2, PSMD14, PSMD6, PSME1, PTPRK, RB1, RPA1, SAMHD1, SAMM50, SDHB, SETD7, SLBP, SMG1, SPC25, STAM, TLK2, TOP2A, TSC2, UPF2, URI1, UTRN, YBX3, ZMYND11, ZNF169, ZNF587

Column: MNFR-65-0-s005.xlsx-I-Unnamed_1
Caption: using the NCBI portal (https://www.ncbi.nlm.nih.gov/gene) and a literature review, respectively (overview provided in Table **S3A,B**)  Supporting Information  Click here for additional data file
Genes (97): AKAP1, ANP32E, AP1B1, ARFGAP1, ARMC8, ATP5F1A, ATP5F1C, BARD1, BCLAF1, BCR, BRD3, BRF1, BUB3, CANX, CCDC102B, CCDC125, CDK1, CDK2, CDKN2C, CDKN3, CLP1, CRACR2A, DCTN3, DRG1, DUSP18, DVL2, EIF3F, ENOPH1, ENTREP3, EPC1, ERN2, FHL2, GAPDH, GCC2, GOLGA6L9, GRB10, GSN, H2AZ1, H3-3A, HERC2, HOXB5, HP1BP3, ICA1, IL4R, ING5, LDHB, LUC7L, MCF2L, METAP2, MRPL10, MRPL37, MRPL39, MRPS23, NIF3L1, NUDT21, PARD3, PAXBP1, PCNA, POGZ, PPA1, PPIB, PPP1CC, PRDX3, PRKAG2, PSMA2, PSMC6, PSMD14, PSMD6, PSME1, PTPRK, RB1, RC3H1, RFC3, RPA1, SAMHD1, SAMM50, SCRIB, SDHB, SETD7, SLBP, SMG1, SPC25, SPINK2, STAM, TLK2, TOMM40, TOP2A, TSC2, UPF2, URI1, UTRN, YBX3, ZBTB5, ZFR, ZMYND11, ZNF169, ZNF587

Column: MNFR-65-0-s005.xlsx-J-Unnamed_1
Caption: using the NCBI portal (https://www.ncbi.nlm.nih.gov/gene) and a literature review, respectively (overview provided in Table **S3A,B**)  Supporting Information  Click here for additional data file
Genes (32): ARMC8, BARD1, BCLAF1, BCR, BRF1, BUB3, CANX, CCDC102B, CDK1, CDK2, CDKN2C, CDKN3, DUSP18, ERN2, GAPDH, ING5, PCNA, PPIB, PPP1CC, PRDX3, RB1, RPA1, SAMHD1, SETD7, SLBP, SMG1, STAM, TLK2, TOP2A, TSC2, URI1, ZMYND11

Column: MNFR-65-0-s005.xlsx-K-Unnamed_1
Caption: using the NCBI portal (https://www.ncbi.nlm.nih.gov/gene) and a literature review, respectively (overview provided in Table **S3A,B**)  Supporting Information  Click here for additional data file
Genes (50): AP1B1, ARMC8, ATP5F1A, BARD1, BCLAF1, BCR, BRF1, BUB3, CANX, CCDC102B, CDK1, CDK2, CDKN2C, CDKN3, DRG1, DUSP18, ENOPH1, ERN2, GAPDH, GSN, HERC2, HP1BP3, ING5, LDHB, LUC7L, MRPS23, NUDT21, PCNA, PPIB, PPP1CC, PRDX3, PRKAG2, PSMC6, PSME1, RB1, RFC3, RPA1, SAMHD1, SCRIB, SETD7, SLBP, SMG1, STAM, TLK2, TOP2A, TSC2, URI1, YBX3, ZFR, ZMYND11

Column: MNFR-65-0-s004.xlsx-B-Unnamed_1
Caption: group, including only one downregulated gene. Detailed information on the DEGs is provided in **Tables S2A–C**  Supporting Information  Click here for additional data file
Genes (99): ALDH1L1, ANO7, APOL6, ARSD, ASCL2, AXIN2, C1QB, C1QC, CA7, CCNB1, CDK1, CDKN2C, CDKN3, CEP128, CFH, CFHR3, CHGA, CLEC10A, CMKLR1, CNOT12, COL1A1, CRACR2A, CSPG5, CXCL12, CXCR6, DCN, EDIL3, EFEMP1, EPHA4, ESCO2, F13A1, FAM107A, FCAMR, FSIP2, GFRA2, GPC6, GPIHBP1, GPX3, GTF2IRD2, GULP1, HAPLN1, HMCN2, IAPP, IGLL1, IGLL5, INSIG1, JCHAIN, KIF4A, KIT, LILRB2, LILRB3, LILRB5, LIPA, LUM, MAD2L1, MEGF9, MS4A4A, MS4A6A, MSMO1, MYCBPAP, MZB1, NPL, NUTM2F, OIP5, OLFML3, PBK, PFN2, PKD1, POU5F1, PPCS, PRDX3, PTN, RAB42, RAPH1, REP15, RGL3, SACK1D, SERPINE2, SETD7, SH2B3, SHANK2, SHANK3, SHC2, SLAMF7, SPC25, SPIB, SPINK2, SQLE, SRGN, STAB1, STX19, TFPI, TOP2A, TPX2, TRMT2B, TTC21A, TTK, TXNDC5, VSIG4

Column: MNFR-65-0-s004.xlsx-D-Unnamed_1
Caption: group, including only one downregulated gene. Detailed information on the DEGs is provided in **Tables S2A–C**  Supporting Information  Click here for additional data file
Genes (24): BAIAP2, CAPN7, CASP1, CDC123, CUX1, DGUOK, DNLZ, FAM20B, GBP1, GRAMD4, HSD3B7, IL15RA, MATR3, MDH1, NXF3, PREPL, PRKX, PSPH, PTPRU, RPS14, SYT8, TMSB4X, VPS29, ZNF460

Column: MNFR-65-0-s004.xlsx-E-Unnamed_1
Caption: group, including only one downregulated gene. Detailed information on the DEGs is provided in **Tables S2A–C**  Supporting Information  Click here for additional data file
Genes (185): ADISSP, ADK, AEBP2, AGRN, AKAP1, AKAP5, ALDH1L1, ANKRD30BL, ANP32E, AP1B1, ARFGAP1, ARL6IP1, ARMC8, ARSD, ATG3, ATP5F1A, ATP5F1C, ATXN10, BARD1, BCLAF1, BCR, BRD3, BRF1, BUB3, C19orf33, CACNB2, CANX, CCDC102B, CCDC125, CCDC149, CDC123, CDK1, CDK2, CDKN2C, CDKN3, CIAO2A, CLP1, CNIH1, COCH, CRACR2A, DCAF13, DCTN3, DGLUCY, DMTF1, DRG1, DUSP18, DVL2, EHF, EIF3F, ENOPH1, ENTREP3, EPC1, EPHA4, ERCC6L2, ERN2, EXOC8, FAM174C, FAM177A1, FAM220A, FCGR2C, FHL2, FIG4, GAPDH, GCC2, GEMIN6, GOLGA3, GOLGA6L4, GOLGA6L9, GOLGB1, GPR135, GRB10, GSN, GTF2IRD2, GTF2IRD2B, H2AZ1, H3-3A, HERC2, HOXB5, HP1BP3, ICA1, IDH3B, IL4R, ING5, KAZALD1, LAPTM4B, LDHB, LEPROT, LUC7L, MCF2L, METAP2, MMD, MNS1, MRPL10, MRPL37, MRPL39, MRPS23, MTR, NAA35, NABP2, NIF3L1, NUDT21, PABIR2, PARD3, PAXBP1, PCCB, PCNA, PDE6D, PEX3, PGBD2, PIK3C2B, POGZ, PPA1, PPIB, PPP1CC, PPP1R12B, PRDM5, PRDX3, PRKAG2, PRR5, PSMA2, PSMC6, PSMD14, PSMD6, PSME1, PTPRK, PUM2, RAB19, RASAL2, RB1, RC3H1, RFC3, RNF123, RNPC3, RPA1, SACK1D, SAMHD1, SAMM50, SCRIB, SDHB, SELENOT, SETD7, SFSWAP, SHLD2, SHROOM1, SIGMAR1, SKA2, SLBP, SLC1A4, SMG1, SMIM7, SPC25, SPINK2, STAM, TBC1D5, TCEAL8, TCF25, TET2, TLK2, TMEM125, TMEM9, TOMM40, TOP2A, TPGS2, TSC2, TSTD3P, TTC17, UBN2, UBR7, UPF2, URI1, UTRN, VAX2, VHLL, WASHC2C, YBX3, ZBTB5, ZFR, ZMYND11, ZNF169, ZNF226, ZNF518A, ZNF587, ZNF644, ZNF780B, ZNF846

Column: MNFR-65-0-s004.xlsx-F-Unnamed_1
Caption: group, including only one downregulated gene. Detailed information on the DEGs is provided in **Tables S2A–C**  Supporting Information  Click here for additional data file
Genes (180): ACADSB, ACTR6, ADGRA3, AEBP2, ANAPC16, ANKRD36, APOH, AQR, ARHGAP5, ARHGEF10L, ATG4B, ATOX1, ATXN10, ATXN3, BCLAF1, BLVRB, BUD13, CDK2AP1, CFDP1, CHML, CNTN3, COA4, COG3, COQ3, CPEB3, CPSF6, CREBBP, CRLS1, CRYBG3, CSNK2B, CUL2, CUL5, CYB561D1, CYB5A, CYBA, DCAF6, DGCR2, DHFR2, DHRS4L2, DHX30, DNASE2, ECHDC1, EEA1, EEF1AKMT2, EFCAB10, EIF1B, ENO1, ERLIN2, F8A1, FADS2, FAM20B, FCRL5, FZD6, GAPDH, GCSH, GFM2, GLOD4, GMIP, GNAS, GNPTG, GOPC, GPBP1, GRK6, HLA-E, HNRNPDL, HNRNPUL1, IGF1R, INTS2, IRF2BP2, ISX, KCNJ12, KCNQ1, KPNA1, KRABD4, KRTCAP3, LCLAT1, LEMD3, LGALSL, MARCKS, MATR3, MBNL3, MMAA, MMS19, MPG, MRPL19, MRPS35, MRS2, NANOG, NAXE, NCMAP, NDUFB5, NECTIN3, NEDD4L, NPHP4, NR6A1, NRIP1, NUDT9, OST4, PARD3B, PDCD6IP, PDE8A, PDIK1L, PEG3, PFN1, PIN4, PKM, PLCH1, PLD3, PLEC, PNLIPRP2, POC1B, POMGNT1, PPIA, PPP1R9A, PRKCI, PSAP, PSMD4, PSMD7, RAB3GAP2, RABGGTB, RBM12, RBM17, RIMS4, RPS28, RPSA, RYK, SAMD12, SCRN3, SEPHS1, SH3GL1, SIK3, SLC25A24, SLC25A27, SLC37A3, SLC38A10, SLC39A5, SLC7A8, SNRPD3, SNX13, SP3, SPEM1, SRSF7, SUPV3L1, TADA3, TCF25, TGDS, THSD4, TIMP1, TMED10, TMED2, TMEM106C, TMEM161B, TNRC18, TPH1, TPI1, TRAPPC1, TRAPPC5, TRIM14, TSPYL1, TTC19, TUG1, UNC5B, UNC93B1, UQCRH, USP15, VAC14, VAPA, VPS29, VPS54, WAPL, WARS2, WDR81, ZC3H14, ZFAND1, ZFHX3, ZFYVE16, ZMYM4, ZMYM6, ZNF207, ZNF236
